Paper: PMC11638074
Gene lists read by software from the paper's tables and supplementary files (Rummagene). Names were converted to human gene symbols, whatever the organism studied; row order is not kept.

Column: 41594_2024_1354_MOESM15_ESM.xlsx-Fig_2b_DIANN-Gene_names
Genes (125): ABRAXAS1, ANGEL1, ANKRD13A, ANKRD13D, AP2A1, AP2A2, ASCC1, ASCC2, ASCC3, ATXN3, BABAM1, BIRC2, BRAP, BRCC3, CAPN15, CCDC50, CCT2, CCT5, CCT6A, CCT7, CDC20, CKAP4, CNOT10, CNOT7, CTBP1, CUEDC1, DCUN1D1, DNAAF10, DNAJB2, EPN1, EPN2, EPS15, EPS15L1, ERCC5, GKAP1, GTF2I, HERC1, HGS, HSPA4, HUWE1, ITSN1, ITSN2, LARP1, LGALS8, MINDY1, MORC3, MTMR14, MYCBP, N4BP1, NIPSNAP1, NIPSNAP2, NPLOC4, NSFL1C, OTUD4, OTUD5, OTUD7B, PABPC1, PARP10, PCF11, PDCD6IP, PDE12, PRKCZ, PSMD4, RABEP1, RAD23A, RAD23B, RBCK1, RBSN, RFC1, RHBDD1, RIOK3, RNF114, RNF168, RNF169, RNF31, ROCK2, SARDH, SDHA, SDHB, SHARPIN, SLX4, SQSTM1, STAM, STAM2, SYN2, TAPBP, TAX1BP1, TBC1D17, TBXT, TCP1, TMEM160, TOLLIP, TOM1, TOM1L2, TPRG1L, TRIM32, TRIP4, UBA1, UBAP1, UBE2N, UBE2V1, UBQLN2, UBR5, UBXN1, UFD1, UIMC1, USP13, USP15, USP25, USP48, VCP, VPS13C, VPS37C, VPS45, WRNIP1, XPC, ZFAND2B, ZFAND5, ZFAND6, ZFYVE16, ZMYND8, ZNF532, ZNF592, ZNF687, ZRANB3

Column: 41594_2024_1354_MOESM17_ESM.xlsx-Fig_3a_Sankey_data-Name; 41594_2024_1354_MOESM17_ESM.xlsx-Fig_3a_Sankey_data-ENS-gene
Genes (124): ABRAXAS1, ANGEL1, ANKRD13A, ANKRD13D, AP2A1, AP2A2, ASCC1, ASCC2, ASCC3, ATXN3, BABAM1, BIRC2, BRAP, BRCC3, CAPN15, CCDC50, CCT2, CCT5, CCT6A, CCT7, CDC20, CKAP4, CNOT10, CNOT7, CTBP1, CUEDC1, DCUN1D1, DNAAF10, DNAJB2, EPN1, EPN2, EPS15, EPS15L1, ERCC5, GKAP1, GTF2I, HERC1, HGS, HSPA4, HUWE1, ITSN1, ITSN2, LARP1, LGALS8, MINDY1, MORC3, MTMR14, MYCBP, N4BP1, NIPSNAP1, NIPSNAP2, NPLOC4, NSFL1C, OTUD4, OTUD5, OTUD7B, PABPC1, PARP10, PCF11, PDCD6IP, PDE12, PRKCZ, PSMD4, RABEP1, RAD23A, RAD23B, RBCK1, RBSN, RFC1, RHBDD1, RIOK3, RNF114, RNF168, RNF169, RNF31, ROCK2, SARDH, SDHA, SDHB, SHARPIN, SLX4, SQSTM1, STAM, STAM2, SYN2, TAPBP, TAX1BP1, TBC1D17, TCP1, TMEM160, TOLLIP, TOM1, TOM1L2, TPRG1L, TRIM32, TRIP4, UBA1, UBAP1, UBE2N, UBE2V1, UBQLN2, UBR5, UBXN1, UFD1, UIMC1, USP13, USP15, USP25, USP48, VCP, VPS13C, VPS37C, VPS45, WRNIP1, XPC, ZFAND2B, ZFAND5, ZFAND6, ZFYVE16, ZMYND8, ZNF532, ZNF592, ZNF687, ZRANB3

Column: 41594_2024_1354_MOESM18_ESM.xlsx-USP-DUBs
Genes (27): CYLD, USP1, USP10, USP11, USP12, USP15, USP16, USP19, USP2, USP20, USP21, USP25, USP27X, USP28, USP30, USP33, USP35, USP36, USP4, USP46, USP47, USP48, USP5, USP6, USP7, USP8, USP9X

Column: 41594_2024_1354_MOESM18_ESM.xlsx-Non-USP-DUBs
Genes (21): ATXN3, BAP1, JOSD1, JOSD2, MINDY1, MINDY2, MINDY3, OTUB1, OTUB2, OTUD1, OTUD3, OTUD6A, OTUD6B, OTULIN, STAMBP, STAMBPL1, UCHL1, UCHL3, UCHL5, VCPIP1, ZUP1

Column: 41594_2024_1354_MOESM18_ESM.xlsx-ALL_single_combined-Unnamed_1
Genes (38): ATXN3, BAP1, CYLD, JOSD1, JOSD2, MINDY1, OTUB1, OTUB2, OTUD3, OTUD6A, OTUD6B, OTULIN, UCHL1, UCHL3, UCHL5, USP11, USP12, USP13, USP14, USP15, USP16, USP18, USP19, USP2, USP20, USP25, USP28, USP30, USP33, USP35, USP4, USP46, USP47, USP48, USP5, USP7, USP8, ZUP1

Column: 41594_2024_1354_MOESM18_ESM.xlsx-ALL_single_1-DUBs; 41594_2024_1354_MOESM18_ESM.xlsx-ALL_raw_1-Unnamed_0
Genes (39): ATXN3, BAP1, CYLD, JOSD1, JOSD2, MINDY1, OTUB1, OTUB2, OTUD3, OTUD6A, OTUD6B, OTUD7B, OTULIN, UCHL1, UCHL3, UCHL5, USP11, USP12, USP13, USP14, USP15, USP16, USP18, USP19, USP2, USP20, USP25, USP28, USP30, USP33, USP35, USP4, USP46, USP47, USP48, USP5, USP7, USP8, ZUP1

Column: 41594_2024_1354_MOESM18_ESM.xlsx-Central_1-Unnamed_18; 41594_2024_1354_MOESM18_ESM.xlsx-Proximal_1-Unnamed_18; 41594_2024_1354_MOESM18_ESM.xlsx-K63_distal_1-Unnamed_18; 41594_2024_1354_MOESM18_ESM.xlsx-K48_distal_1-Unnamed_18; 41594_2024_1354_MOESM18_ESM.xlsx-Central_2-Unnamed_18; and 3 more
Genes (13): ATXN3, BAP1, JOSD1, JOSD2, MINDY1, UCHL1, UCHL3, UCHL5, USP11, USP12, USP19, USP46, USP47

Column: 41594_2024_1354_MOESM18_ESM.xlsx-Central_1-Unnamed_24; 41594_2024_1354_MOESM18_ESM.xlsx-Proximal_1-Unnamed_24; 41594_2024_1354_MOESM18_ESM.xlsx-K63_distal_1-Unnamed_24; 41594_2024_1354_MOESM18_ESM.xlsx-K48_distal_1-Unnamed_24
Genes (10): OTUB1, OTUD6A, OTUD6B, USP13, USP14, USP18, USP33, USP35, USP48, ZUP1

Column: 41594_2024_1354_MOESM18_ESM.xlsx-Central_1-Unnamed_30; 41594_2024_1354_MOESM18_ESM.xlsx-Proximal_1-Unnamed_30; 41594_2024_1354_MOESM18_ESM.xlsx-K63_distal_1-Unnamed_30; 41594_2024_1354_MOESM18_ESM.xlsx-K48_distal_1-Unnamed_30
Genes (11): ATXN3, MINDY1, OTUD6B, USP11, USP13, USP16, USP18, USP30, USP35, USP46, ZUP1

Column: 41594_2024_1354_MOESM18_ESM.xlsx-ALL_single_2-DUBs; 41594_2024_1354_MOESM18_ESM.xlsx-ALL_raw_2-Unnamed_0
Genes (38): ATXN3, BAP1, CYLD, JOSD1, JOSD2, MINDY1, OTUB1, OTUB2, OTUD3, OTUD6A, OTUD6B, OTUD7B, OTULIN, UCHL1, UCHL3, UCHL5, USP11, USP12, USP13, USP14, USP15, USP16, USP19, USP2, USP20, USP25, USP28, USP30, USP33, USP35, USP4, USP46, USP47, USP48, USP5, USP7, USP8, ZUP1

Column: 41594_2024_1354_MOESM18_ESM.xlsx-Central_2-Unnamed_24; 41594_2024_1354_MOESM18_ESM.xlsx-Proximal_2-Unnamed_24; 41594_2024_1354_MOESM18_ESM.xlsx-K63_distal_2-Unnamed_24; 41594_2024_1354_MOESM18_ESM.xlsx-K48_distal_2-Unnamed_24
Genes (12): JOSD1, JOSD2, OTUB1, OTUD6A, OTUD6B, USP13, USP14, USP33, USP35, USP46, USP48, ZUP1

Column: 41594_2024_1354_MOESM18_ESM.xlsx-Central_3-Unnamed_12; 41594_2024_1354_MOESM18_ESM.xlsx-Central_3-Unnamed_24
Genes (10): ACTMAP, EMC8, EMC9, GUCD1, MPND, MYSM1, OTUD7B, PRPS1, PRPS1L1, PRPS2

Column: 41594_2024_1354_MOESM18_ESM.xlsx-Proximal_3-Unnamed_12; 41594_2024_1354_MOESM18_ESM.xlsx-Proximal_3-Unnamed_24; 41594_2024_1354_MOESM18_ESM.xlsx-K63_distal_3-Unnamed_12; 41594_2024_1354_MOESM18_ESM.xlsx-K63_distal_3-Unnamed_24; 41594_2024_1354_MOESM18_ESM.xlsx-K48_distal_3-Unnamed_12; and 7 more
Genes (9): ACTMAP, EMC8, EMC9, GUCD1, MPND, MYSM1, PRPS1, PRPS1L1, PRPS2
